Paper: PMC11354366
Gene lists read by software from the paper's tables and supplementary files (Rummagene). Names were converted to human gene symbols, whatever the organism studied; row order is not kept.

Column: ijms-25-08604.nxml-Table_1-Gene_Symbol
Genes (7): CXCL6, IL1RAP, CXCL5, IL1RN, CXCL3, IL1R1, IL6ST
